Paper: PMC11570519
Gene lists read by software from the paper's tables and supplementary files (Rummagene). Names were converted to human gene symbols, whatever the organism studied; row order is not kept.

Column: mmc1.pdf-0-Gene_symbol; mmc3.pdf-102-Gene_symbol
Genes (25): CD34, CXCR4, F8, CLEC1B, FOXF1, MAF, LMAN1, MRC1, KDR, PECAM1, NRP2, EFNB2, PPIA, CD14, HAND2, LYVE1, EPHB4, FCGR2B, MIXL1, CD36, TBXT, GATA4, NANOG, HAND1, MCFD2

Column: mmc2.xlsx-Table_S7-Table_S7_Statistical_analysis_results_related_to_Figure_4
Genes (12): LMAN1, CD14, PECAM1, GATA4, MAF, F8, CD36, MCFD2, LYVE1, MRC1, FCGR2B, CLEC1B
